Gene lists read by software from the paper's tables and supplementary files (Rummagene). Names were converted to human gene symbols, whatever the organism studied; row order is not kept.

Genes (6): PCSK9, EGFR, CKAP4, MC1R, NRAS, SLC2A1
Column: or-54-04-08950.nxml-Table_I-Functional_protein

Paper: PMC12308834
